Paper: PMC3914882
Source: Rummagene, which extracts columns of genes from supplementary tables. Genes are given as human symbols even where the study used another organism, and not in the table's order.

Column: pone.0087868.pdf-0-Genes
Genes (6): CD44 MMP9 BSG MMP2 GAPDH ENO4
